Gene lists read by software from the paper's tables and supplementary files (Rummagene). Names were converted to human gene symbols, whatever the organism studied; row order is not kept.

Genes (19): AGT, APOE, CD44, CDH5, CST3, ENPP2, IGFBP5, IGFBP7, JCHAIN, LAMP2, LBP, LCP1, MMP2, PEPD, PLTP, PTGDS, RNF123, SAA1, STC1
Column: fendo-16-1579469.nxml-Table_2-Gene_Name

Genes (6): CDH5, IGFBP5, LAMP2, OAF, OGN, SRPX2
Column: fendo-16-1579469.nxml-Table_3-Gene_Name

Paper: PMC12119282
